Paper: PMC12254486
Source: Rummagene, which extracts columns of genes from supplementary tables. Genes are given as human symbols even where the study used another organism, and not in the table's order.

Column: 41467_2025_61666_MOESM6_ESM.xlsx-Fig_2_graphs-2B
Genes (5): CDK2 F3 CDK4 F2 CDK7
